Gene lists read by software from the paper's tables and supplementary files (Rummagene). Names were converted to human gene symbols, whatever the organism studied; row order is not kept.

Genes (9): ROS1, TWIST1, IL1B, IL6, SNAI2, PTPN13, TP53, IL11, FAM20C
Column: 12885_2020_Article_7428.nxml--Cellular_factors; 12885_2020_Article_7428.nxml--Unnamed_0
Caption: and microenvironment alteration. EMT promotes cancer development through enhancing cellular migration and invasion [25, **4**]  Spearman’s correlation coefficient between viral factors and cell factorsP53RbTGF-βIL-11IL-6IL-1TNF_αNFκBROSRNSIFN-AlphaIFN-BetaPTPN13SLUGE-cadN-cadTWIST

Paper: PMC7517685
